Gene lists read by software from the paper's tables and supplementary files (Rummagene). Names were converted to human gene symbols, whatever the organism studied; row order is not kept.

Genes (74): ADAR, CD274, CMPK2, DHX58, DTX3L, EIF2AK2, FMR1, IFI35, IFIH1, IFIT2, IFIT3, IFNA1, IFNA10, IFNA13, IFNA14, IFNA16, IFNA17, IFNA2, IFNA21, IFNA4, IFNA5, IFNA6, IFNA7, IFNA8, IFNAR1, IFNAR2, IFNB1, IFNG, IFNGR1, IFNGR2, IFNK, IFNL1, IFNL2, IFNL3, IFNLR1, IFNW1, IL10RB, IL15RA, IRF1, IRF7, MOV10, MX1, MYD88, N4BP1, NLRC5, NMI, NUB1, OAS1, PARP12, PARP14, PARP9, PML, PNPT1, RNF114, RNF19B, RNF213, RSAD2, SAT1, SOCS1, STAT1, STAT2, TAP1, TAP2, TENT5A, TLR3, TNFSF10, TRAFD1, TRIM21, TRIM25, UBE2L6, USP18, ZC3HAV1, ZCCHC2, ZNFX1
Column: ppat.1012673.s012.xlsx-Sheet_A-GeneName; ppat.1012673.s012.xlsx-Sheet_F-ID

Genes (9): ADAR, IFIH1, IRF1, IRF7, MX1, MYD88, OAS1, STAT1, STAT2
Column: ppat.1012673.s012.xlsx-Sheet_B-GeneName; ppat.1012673.s012.xlsx-Sheet_C-GeneName; ppat.1012673.s012.xlsx-Sheet_D-GeneName; ppat.1012673.s012.xlsx-Sheet_E-GeneName

Genes (932): A4GALT, AARS1, ABCA1, ABCA8, ABCB5, ABCB6, ABCC3, ABCC6, ABCC8, ABHD1, ABHD15, ABHD4, ABHD6, ACKR4, ACP6, ACSF2, ACSM3, ACTA2, ACTB, ADAMTS10, ADAMTS13, ADAMTS6, ADGRA2, ADGRB3, ADGRG2, ADGRV1, ADRA1A, ADRA1D, ADRA2C, AIFM3, AKR1B10, AKR1B15, AKR1C1, AKR1C2, AKR1C3, AKR1C4, ALDH1A1, ALG2, ALOX12B, AMBP, AMIGO2, AMPD3, ANG, ANGPTL4, ANKRD31, ANO3, AOC3, APOE, APOH, APOL1, APOL2, APOL3, APOL4, APOL6, APOLD1, AQP4, ARAP3, ARG2, ARHGEF4, ARMC12, ARMH1, ASB13, ASPHD2, ASPNAT, ASPRV1, ATP11B, ATP2A3, ATP6V1B1, ATP7B, B3GALT6, B3GNT9, B4GAT1, BACH2, BAHCC1, BATF2, BATF3, BCAM, BCHE, BCL11B, BDKRB2, BEAN1, BEST1, BHLHA15, BHLHE41, BHMT, BIRC7, BMF, BMP2, BTN3A1, BTN3A2, BTN3A3, C11orf86, C14orf132, C1QL1, C1QTNF1, C1QTNF12, C1QTNF3, C1QTNF6, C1R, C1S, C2, C3, C3orf18, C4A, C4B, C4BPA, C5, C5AR1, C5orf47, C6orf52, CA11, CAB39L, CABLES2, CACNG6, CALML4, CALML6, CALY, CAMKK1, CAPG, CAPN3, CAPN5, CAPS, CARD16, CARHSP1, CARNS1, CBLN3, CBX2, CBX4, CCDC149, CCDC184, CCDC92, CCDC9B, CCNJL, CCR7, CCT6B, CD4, CD40, CD74, CD8A, CDH1, CDH19, CDH26, CDH4, CDK18, CDK2AP2, CDKN1C, CDR2L, CDRT4, CDX2, CELSR2, CERCAM, CETP, CFB, CFD, CFH, CFHR1, CFHR3, CFI, CHAD, CHPF, CHST13, CHST14, CHURC1-FNTB, CIDEC, CIITA, CIMAP1B, CIMAP1D, CISH, CITED4, CKAP4, CLDN7, CLGN, CLIC2, CLK1, CLUL1, CMKLR2, CMTM4, CMYA5, CNIH4, CNPY3, CNPY4, CNTN1, COL12A1, COL16A1, COL20A1, COL26A1, COL4A1, COL4A5, COLGALT2, COLQ, COPZ2, CORIN, CP, CPE, CPLX2, CPS1, CPT1A, CPTP, CRB2, CSDC2, CSPG4, CST3, CTF1, CTH, CTIF, CTSW, CTXN1, CUEDC1, CXXC5, CYP27C1, CYP2W1, CYP4F12, CYP4F3, CYS1, DACT2, DAG1, DBNDD1, DBP, DCC, DCDC2, DCN, DDIT4, DEGS2, DEPP1, DHRS2, DHRS3, DHRS7, DIPK1A, DIRAS1, DIRAS2, DISP1, DKK2, DLEU7, DLGAP1, DMGDH, DMTN, DNAH10, DNAJB9, DOCK2, DOCK3, DPYSL5, DTX4, DUSP13B, DUSP23, ECH1, ECHDC3, EDAR, EDF1, EEIG1, EFHD1, EFNA3, EFNA4, EGFL7, EGLN3, ELANE, ELF3, ELFN1, ELMOD2, EMC9, EMILIN1, ENTREP2, EPHA10, EPHA6, EPHB2, EPHX1, EPOR, ERAP2, ERBB3, ERICH5, ESR1, ESRP1, ESRRB, EYS, F10, F7, FAM117B, FAM124A, FAM167B, FAM20C, FAM53B, FAM78A, FAM78B, FAM9B, FAS, FBXO2, FBXO27, FES, FGA, FGB, FGF11, FGF21, FGL1, FHIT, FIBIN, FICD, FKBP8, FMN1, FN1, FNDC10, FOS, FOSB, FOXK1, FOXQ1, FRAS1, FSBP, FSCN2, FST, FSTL1, FUT1, FUT3, FXYD2, FYN, FZD2, FZD8, GAB1, GABARAPL1, GAL3ST2, GALM, GAS2L2, GBP1, GBP2, GBP3, GBP5, GBP7, GCNT4, GDAP1L1, GDPD1, GGT5, GIMAP2, GIP, GKAP1, GLI1, GLIS2, GLP2R, GLTPD2, GNAL, GNB1L, GNG7, GOLGA6L2, GOLT1A, GPAM, GPM6A, GPR162, GPR20, GPR37, GPRIN3, GPT, GREM1, GRIK5, GRIP1, GRM4, GSDMB, GSTO2, GSTZ1, GUCY1A2, GZMM, HAVCR2, HCN2, HDAC10, HDAC5, HES7, HFM1, HHIPL2, HID1, HILPDA, HINT2, HLA-DMA, HLA-DOB, HLA-DRB1, HM13, HMGCLL1, HNF1B, HOGA1, HOXA13, HOXB7, HOXB8, HOXC4, HOXC6, HOXC8, HOXD8, HPDL, HR, HRH2, HSF2BP, HSPA12B, HSPA1A, HSPA1B, HSPA6, HYAL1, ICA1, ID1, IDH1, IDNK, IDUA, IER5L, IFI35, IFI44L, IFI6, IFITM1, IFITM10, IFITM2, IFITM3, IGFBP1, IGFBP3, IGFBP7, IGSF1, IL11, INAVA, INHBC, INHBE, INKA1, INPP4B, INSL4, INSYN2B, IQCN, IRF1, IRF2, IRF2BPL, IRF9, ISG15, ITGA1, ITPR2, ITPRIPL2, IZUMO1, JADE2, JPH3, KAZALD1, KBTBD7, KCNAB1, KCNAB2, KCND1, KCNK3, KCNT2, KCTD19, KIF12, KIF1A, KLB, KLF11, KLHDC7B, KRT81, KRT83, KRT86, KSR2, LAMP3, LBH, LCN12, LCN2, LDLRAD4, LEFTY1, LGALS3BP, LGALS9, LGR6, LGSN, LINGO1, LINGO2, LIPT2, LMO1, LOC102724428, LOC400499, LPAR1, LRFN1, LRP1B, LRRC31, LRRC32, LRRC4B, LRRC75B, LRRC8D, LST1, LTBP4, LVRN, LYG1, LZTS2, MAGEE1, MAML3, MAP1LC3B2, MAP2, MAP2K6, MAP3K8, MAPK10, MARK1, MARVELD1, MASP1, MATN2, MDGA2, MDK, MDM2, MECOM, MEGF9, MFAP3L, MFNG, MIEF2, MIF4GD, MINAR1, MIOX, MISP3, MMP15, MMP9, MNX1, MOV10L1, MRAS, MRC2, MROH8, MSC, MSI1, MSRB2, MST1, MTCL2, MUC1, MUC16, MUC4, MVB12B, MYBPC3, MYCBPAP, MYCL, MYH2, MYLK3, MYLK4, MYO1D, MYO7A, NAP1L2, NBDY, NEGR1, NEURL1B, NEXN, NFASC, NFATC4, NFIC, NHERF2, NINJ1, NIPSNAP3B, NKAIN1, NKAIN4, NKPD1, NLGN3, NLRC5, NNMT, NOG, NOL4L, NOTCH3, NOVA2, NOX4, NPTXR, NR2E3, NR2F6, NR4A1, NRTN, NRXN2, NTN4, NTNG2, NTS, NUDT6, NUPR1, OAS1, OAS2, ODAD1, OPRL1, ORAI3, OSBPL5, OSCAR, OSTN, OTOGL, OVGP1, P2RY6, P3H4, PALM, PANX2, PAPPA2, PAQR8, PARD6A, PARP10, PARP9, PARS2, PCDH1, PCDHA12, PCDHB14, PCDHGA7, PCED1B, PCK1, PCSK1N, PCSK4, PCYOX1L, PDE2A, PDE3A, PDGFA, PDGFRA, PDGFRL, PECR, PERM1, PHEX, PHLDA3, PI15, PIERCE2, PIK3AP1, PIK3R5, PILRB, PIP5KL1, PJVK, PKD1, PLA1A, PLA2G2A, PLAAT4, PLAC1, PLCL1, PLEKHA2, PLEKHH2, PLEKHN1, PLIN4, PLPPR3, POLD4, PON1, POR, PPIB, PPIC, PPM1M, PPP2R2C, PRDM16, PRG4, PRICKLE1, PRKN, PROC, PROM1, PROS1, PROX2, PRPH, PRPSAP1, PRR36, PRSS16, PSMB9, PSORS1C1, PSRC1, PTCH1, PTGER1, PTGFRN, PTGR2, PTP4A3, PTPRJ, PXDNL, QRICH2, R3HDML, RAB20, RAB37, RAB3D, RABAC1, RAET1G, RARRES1, RASAL1, RASGRP2, RASIP1, RASSF4, RBM44, RBMS3, RCOR2, REC8, REEP2, REEP6, RENBP, RETREG1, RFLNB, RGMB, RGS14, RGS5, RHBDL1, RHCG, RHEX, RILPL1, RIMBP3, RIMBP3B, RIMS3, RNASE4, RNF112, RNF122, RNF224, RNFT2, RP1L1, RPH3A, RPS6KA2, RPS6KA6, RRAS, RRBP1, RTBDN, RTKN, RTL8A, RTL8B, RTN4R, RTN4RL1, RTN4RL2, RTP4, RUFY4, RUNX3, RWDD2A, S100A11, S100P, S1PR2, S1PR5, SALL4, SAMD11, SAMD9, SAMD9L, SARM1, SAT1, SAXO4, SBK2, SCARA5, SCARF2, SCART1, SCG5, SCN4A, SCNN1A, SDC1, SDK2, SECTM1, SELENOM, SELENOP, SEMA3E, SERPINA1, SERPING1, SEZ6L2, SFRP4, SFT2D2, SGCA, SGCZ, SH2B2, SH2D4A, SH3BGRL2, SH3PXD2A, SHANK1, SHC2, SHISA4, SIRPA, SIX5, SKI, SLAIN1, SLAMF8, SLC12A5, SLC15A3, SLC16A13, SLC16A14, SLC16A4, SLC1A5, SLC27A4, SLC28A2, SLC29A2, SLC29A4, SLC2A12, SLC2A14, SLC2A3, SLC2A4, SLC35B4, SLC38A1, SLC39A4, SLC40A1, SLC44A5, SLC45A1, SLC45A4, SLC46A1, SLC48A1, SLC51B, SLC5A2, SLC6A9, SLC7A2, SLC7A5, SLCO1A2, SLCO1B1, SLFNL1, SLIT1, SLITRK5, SMAD6, SMIM10L2A, SMIM14, SMOC1, SMPDL3B, SMPX, SMTNL1, SNCAIP, SNORC, SNX22, SOCS1, SORT1, SOX12, SOX18, SP110, SPSB2, SPSB4, SPTB, SPTBN4, SRSF12, SSPN, ST14, ST20-MTHFS, ST6GAL2, ST6GALNAC3, STAT2, STK32A, STOX2, STXBP6, STYXL1, SUCNR1, SULT1C4, SULT2B1, SUN3, SUSD2, SUSD4, SVEP1, SYNE1, SYT15B, SYTL1, TAFA5, TAFAZZIN, TAP1, TBC1D10C, TBC1D16, TBX6, TCEA2, TCEA3, TCIM, TCP10L, TEF, TENM1, TENM3, TFAP4, TGFA, THSD7A, TIGD5, TIMP2, TIMP3, TIMP4, TINCR, TJP2, TJP3, TLCD2, TLCD3A, TLDC2, TLR1, TLR3, TLR5, TM4SF18, TM4SF20, TMEM102, TMEM121, TMEM127, TMEM140, TMEM150B, TMEM151B, TMEM169, TMEM170B, TMEM178A, TMEM184A, TMEM190, TMEM205, TMEM221, TMEM225B, TMEM229B, TMEM37, TMEM63C, TMIE, TMT1B, TMTC1, TNFRSF1A, TNFSF4, TNS2, TNS4, TNXB, TP53I13, TP53INP1, TRANK1, TRAPPC6A, TRHDE, TRIM2, TRIM21, TRIM22, TRIM31, TRIM69, TRIM7, TRPV3, TSKU, TSPAN33, TST, TTLL6, TUBA3D, TUBB4A, TVP23C-CDRT4, TXNDC15, TXNIP, TYMP, TYSND1, UBA7, UBE2L6, UBL4A, UBQLNL, UFSP1, UGT1A9, UNC119B, UNC5B, UNC5CL, UQCC3, VANGL1, VAT1, VMAC, VMO1, VPS37D, VSTM2L, VWA1, WARS1, WAS, WFS1, WNT5A, XAF1, XKR8, XXYLT1, XYLT1, YPEL3, YPEL5, YY2, ZBTB7C, ZC3H12B, ZDBF2, ZFP14, ZHX2, ZMAT1, ZMAT3, ZNF248, ZNF251, ZNF358, ZNF362, ZNF391, ZNF467, ZNF469, ZNF559-ZNF177, ZNF772, ZP3, ZSCAN10, ZSWIM7
Column: ppat.1012673.s013.xlsx-Sheet_A-Unnamed_0

Genes (381): ABCA8, ABCC8, ABHD1, ACP6, ACSM3, ADAMTS13, ADGRB3, ADGRG2, ADGRV1, AKR1C2, ALDH1A1, AMPD3, ANKRD31, ANO3, AOC3, APOE, APOH, APOLD1, AQP4, ARAP3, ARG2, ARHGEF4, ARMC12, ARMH1, ASPNAT, ATP11B, ATP7B, B3GNT9, BACH2, BDKRB2, BEST1, BHLHA15, BHMT, BMP2, C5AR1, C5orf47, C6orf52, CAB39L, CALML6, CAPG, CAPS, CCDC184, CCDC92, CCT6B, CD8A, CDH19, CDKN1C, CDRT4, CELSR2, CFD, CFHR1, CFHR3, CHAD, CHURC1-FNTB, CIDEC, CLDN7, CLGN, CLK1, CMKLR2, CMTM4, CMYA5, CNTN1, COL12A1, COL16A1, COL20A1, COL26A1, COL4A5, COLGALT2, COLQ, COPZ2, CP, CPE, CPS1, CTH, CTSW, CYP27C1, CYP2W1, CYS1, DCC, DCDC2, DCN, DEPP1, DHRS2, DIRAS2, DKK2, DLEU7, DLGAP1, DMGDH, DNAH10, DNAJB9, DOCK2, DOCK3, DUSP23, ECHDC3, EFHD1, EGLN3, ELANE, ELMOD2, ENTREP2, EPHA10, EPHA6, ESR1, ESRP1, EYS, F10, F7, FBXO2, FGA, FGB, FGF11, FGF21, FGL1, FIBIN, FICD, FMN1, FN1, FOS, FOSB, FOXQ1, FRAS1, FSBP, FSCN2, FST, FSTL1, FUT1, FUT3, FYN, GABARAPL1, GAL3ST2, GAS2L2, GBP5, GDAP1L1, GDPD1, GKAP1, GLI1, GNG7, GOLGA6L2, GOLT1A, GPAM, GPM6A, GPR162, GPR20, GPT, GREM1, GRIK5, GRIP1, GSTO2, GUCY1A2, GZMM, HAVCR2, HDAC10, HDAC5, HFM1, HID1, HILPDA, HLA-DRB1, HOXA13, HPDL, HR, HRH2, HSF2BP, HSPA1A, HSPA1B, HSPA6, ICA1, IFITM10, IGFBP1, IGFBP7, IGSF1, IL11, INHBC, INHBE, INPP4B, INSL4, INSYN2B, ITGA1, ITPR2, IZUMO1, KCNAB1, KCND1, KCNK3, KCNT2, KCTD19, KIF1A, KLF11, KLHDC7B, KRT83, KSR2, LAMP3, LCN2, LDLRAD4, LEFTY1, LGR6, LGSN, LINGO2, LMO1, LRP1B, LRRC31, LRRC32, LRRC4B, LVRN, MAP1LC3B2, MAP2, MAPK10, MARK1, MASP1, MATN2, MDGA2, MDM2, MECOM, MEGF9, MMP9, MROH8, MSI1, MUC16, MYBPC3, MYCBPAP, MYCL, MYH2, MYLK3, MYLK4, MYO18A, MYO1D, MYO7A, NAP1L2, NEGR1, NFASC, NFATC4, NKAIN1, NKAIN4, NLGN3, NOTCH3, NOVA2, NOX4, NR2E3, NR4A1, NTN4, NTNG2, NTS, OTOGL, OVGP1, PAPPA2, PCDH1, PCDHGA7, PCK1, PDE2A, PDE3A, PDGFA, PDGFRA, PDGFRL, PECR, PHEX, PI15, PIK3R5, PLA2G2A, PLAC1, PLCL1, PLEKHH2, PLIN4, PRG4, PRKN, PROM1, PRR36, PSORS1C1, PTCH1, PTGR2, PXDNL, QRICH2, R3HDML, RAB37, RASAL1, RASGRP2, RBMS3, REEP2, RETREG1, RFLNB, RGS5, RHCG, RNF112, RNF224, RP1L1, RPS6KA2, RPS6KA6, RTBDN, RUFY4, S100P, SALL4, SAMD11, SARM1, SAT1, SAXO4, SBK2, SCARA5, SCARF2, SCART1, SCG5, SCN4A, SELENOP, SEMA3E, SERPINA1, SGCZ, SH3BGRL2, SH3PXD2A, SHANK1, SHC2, SLAIN1, SLC16A14, SLC16A4, SLC28A2, SLC2A12, SLC2A14, SLC2A3, SLC35B4, SLC38A1, SLC40A1, SLC44A5, SLC45A1, SLC5A2, SLC7A2, SMIM14, SMOC1, SNORC, SORT1, SPTB, SPTBN4, SRSF12, SSPN, ST14, ST6GAL2, ST6GALNAC3, STK32A, STXBP6, STYXL1, SUCNR1, SULT1C4, SUN3, SUSD4, SVEP1, SYNE1, SYTL1, TAFA5, TENM1, TENM3, TGFA, THSD7A, TIMP3, TIMP4, TM4SF20, TMEM151B, TMEM170B, TMEM190, TMEM205, TMIE, TMTC1, TNFSF4, TNXB, TP53INP1, TRAPPC6A, TRHDE, TRIM2, TRPV3, TSPAN33, TUBA3D, TVP23C-CDRT4, TXNIP, UGT1A9, UNC119B, UNC5B, WNT5A, XYLT1, YPEL3, YPEL5, YY2, ZBTB7C, ZC3H12B, ZDBF2, ZMAT3, ZNF469, ZNF559-ZNF177, ZNF772, ZSCAN10
Column: ppat.1012673.s013.xlsx-Sheet_A-Unnamed_10

Genes (764): A4GALT, AARS1, ABCA1, ABCB5, ABCB6, ABCC3, ABCC6, ABHD15, ABHD4, ABHD6, ACKR4, ACSF2, ACSM3, ACTA2, ACTB, ADAMTS10, ADAMTS13, ADAMTS6, ADGRA2, ADRA1A, ADRA1D, ADRA2C, AIFM3, AKR1B10, AKR1B15, AKR1C1, AKR1C2, AKR1C3, AKR1C4, ALDH1A1, ALG2, ALOX12B, AMBP, AMIGO2, ANG, ANGPTL4, ANKRD31, APOH, APOL1, APOL2, APOL3, APOL4, APOL6, AQP4, ARHGEF4, ARMC12, ASB13, ASPHD2, ASPNAT, ASPRV1, ATP2A3, ATP6V1B1, B3GALT6, B3GNT9, B4GAT1, BAHCC1, BATF2, BATF3, BCAM, BCHE, BCL11B, BDKRB2, BEAN1, BEST1, BHLHA15, BHLHE41, BIRC7, BMF, BMP2, BTN3A1, BTN3A2, BTN3A3, C11orf86, C14orf132, C1QL1, C1QTNF1, C1QTNF12, C1QTNF3, C1QTNF6, C1R, C1S, C2, C3, C3orf18, C4A, C4B, C4BPA, C5, C5AR1, C5orf47, C6orf52, CA11, CABLES2, CACNG6, CALML4, CALML6, CALY, CAMKK1, CAPG, CAPN3, CAPN5, CAPS, CARD16, CARHSP1, CARNS1, CBLN3, CBX2, CBX4, CCDC149, CCDC184, CCDC92, CCDC9B, CCNJL, CCR7, CCT6B, CD4, CD40, CD74, CDH1, CDH26, CDH4, CDK18, CDK2AP2, CDR2L, CDRT4, CDX2, CELSR2, CERCAM, CETP, CFB, CFD, CFH, CFHR1, CFI, CHAD, CHPF, CHST13, CHST14, CHURC1-FNTB, CIDEC, CIITA, CIMAP1B, CIMAP1D, CISH, CITED4, CKAP4, CLDN7, CLGN, CLIC2, CLUL1, CMKLR2, CNIH4, CNPY3, CNPY4, COL16A1, COL20A1, COL26A1, COL4A1, COLGALT2, COLQ, CORIN, CP, CPLX2, CPS1, CPT1A, CPTP, CRB2, CSDC2, CSPG4, CST3, CTF1, CTIF, CTXN1, CUEDC1, CXXC5, CYP2W1, CYP4F12, CYP4F3, CYS1, DACT2, DAG1, DBNDD1, DBP, DCC, DDIT4, DEGS2, DHRS3, DHRS7, DIPK1A, DIRAS1, DIRAS2, DISP1, DKK2, DMGDH, DMTN, DNAJB9, DPYSL5, DTX4, ECH1, ECHDC3, EDAR, EDF1, EEIG1, EFHD1, EFNA3, EFNA4, EGFL7, ELANE, ELF3, ELFN1, EMC9, EMILIN1, EPHA6, EPHB2, EPHX1, EPOR, ERAP2, ERBB3, ERICH5, ESRP1, ESRRB, F10, F7, F8A1, FAM117B, FAM124A, FAM167B, FAM20C, FAM53B, FAM78A, FAM78B, FAM9B, FAS, FBXO2, FBXO27, FES, FGA, FGB, FGF21, FGL1, FHIT, FIBIN, FICD, FKBP8, FMN1, FNDC10, FOXK1, FOXQ1, FSCN2, FSTL1, FUT1, FUT3, FXYD2, FYN, FZD2, FZD8, GAB1, GAL3ST2, GALM, GBP1, GBP2, GBP3, GBP5, GBP7, GCNT4, GDAP1L1, GDPD1, GGT5, GIMAP2, GIP, GLI1, GLIS2, GLP2R, GLTPD2, GNAL, GNB1L, GOLGA6L2, GPR20, GPR37, GPRIN3, GPT, GRIK5, GRM4, GSDMB, GSTZ1, GZMM, HAVCR2, HCN2, HDAC10, HES7, HFM1, HHIPL2, HID1, HILPDA, HINT2, HLA-DMA, HLA-DOB, HLA-DRB1, HM13, HMGCLL1, HNF1B, HOGA1, HOXA13, HOXB7, HOXB8, HOXC4, HOXC6, HOXC8, HOXD8, HR, HRH2, HSF2BP, HSPA12B, HYAL1, ICA1, IDH1, IDNK, IDUA, IER5L, IFI35, IFI44L, IFI6, IFITM1, IFITM10, IFITM2, IFITM3, IGFBP3, IGFBP7, INAVA, INHBC, INHBE, INKA1, INSL4, INSYN2B, IQCN, IRF1, IRF2, IRF2BPL, IRF9, ISG15, ITGA1, ITPRIPL2, JADE2, JPH3, KAZALD1, KBTBD7, KCNAB1, KCNAB2, KCNK3, KIF12, KLB, KLF11, KLHDC7B, KRT81, KRT83, KRT86, LAMP3, LBH, LCN12, LCN2, LDLRAD4, LEFTY1, LGALS3BP, LGALS9, LGR6, LGSN, LINGO1, LINGO2, LIPT2, LPAR1, LRFN1, LRRC31, LRRC4B, LRRC75B, LRRC8D, LST1, LTBP4, LYG1, LZTS2, MAGEE1, MAML3, MAP2, MAP2K6, MAP3K8, MAPK10, MARVELD1, MATN2, MDK, MDM2, MECOM, MFAP3L, MFNG, MIEF2, MIF4GD, MINAR1, MIOX, MISP3, MMP15, MMP9, MNX1, MOV10L1, MRAS, MRC2, MSC, MSRB2, MST1, MTCL2, MUC1, MUC4, MVB12B, MYCBPAP, MYCL, MYLK4, MYO18A, NBDY, NEGR1, NEURL1B, NEXN, NFATC4, NFIC, NHERF2, NINJ1, NIPSNAP3B, NKAIN1, NKAIN4, NKPD1, NLRC5, NNMT, NOG, NOL4L, NOTCH3, NOX4, NPTXR, NR2E3, NR2F6, NRTN, NRXN2, NTNG2, NTS, NUDT6, NUPR1, OAS1, OAS2, ODAD1, OPRL1, ORAI3, OSBPL5, OSCAR, OSTN, P2RY6, P3H4, PALM, PANX2, PAQR8, PARD6A, PARP10, PARP9, PARS2, PCDH1, PCDHA12, PCDHB14, PCDHGA7, PCED1B, PCSK1N, PCSK4, PCYOX1L, PDE2A, PDE3A, PDGFA, PDGFRL, PECR, PERM1, PHLDA3, PI15, PIERCE2, PIK3AP1, PIK3R5, PILRB, PIP5KL1, PJVK, PKD1, PLA1A, PLA2G2A, PLAAT4, PLAC1, PLEKHA2, PLEKHN1, PLIN4, PLPPR3, POLD4, PON1, POR, PPIB, PPIC, PPM1M, PPP2R2C, PRDM16, PRG4, PRICKLE1, PRKN, PROC, PROS1, PROX2, PRPH, PRPSAP1, PRSS16, PSMB9, PSRC1, PTCH1, PTGER1, PTGFRN, PTGR2, PTP4A3, PTPRJ, PXDNL, QRICH2, R3HDML, RAB20, RAB37, RAB3D, RABAC1, RAET1G, RARRES1, RASIP1, RASSF4, RBM44, RCOR2, REC8, REEP6, RENBP, RETREG1, RGMB, RGS14, RHBDL1, RHCG, RHEX, RILPL1, RIMBP3, RIMBP3B, RIMS3, RNASE4, RNF112, RNF122, RNFT2, RP1L1, RPH3A, RPS6KA2, RRAS, RRBP1, RTKN, RTL8A, RTL8B, RTN4R, RTN4RL1, RTN4RL2, RTP4, RUFY4, RUNX3, RWDD2A, S100A11, S100P, S1PR2, S1PR5, SALL4, SAMD11, SAMD9, SAMD9L, SAT1, SAXO4, SBK2, SCARA5, SCARF2, SCART1, SCN4A, SCNN1A, SCO2, SDC1, SDK2, SECTM1, SELENOM, SERPING1, SEZ6L2, SFRP4, SFT2D2, SGCA, SGCZ, SH2B2, SH2D4A, SH3PXD2A, SHISA4, SIRPA, SIX5, SKI, SLAIN1, SLAMF8, SLC12A5, SLC15A3, SLC16A13, SLC16A4, SLC1A5, SLC27A4, SLC28A2, SLC29A2, SLC29A4, SLC2A12, SLC2A3, SLC2A4, SLC39A4, SLC40A1, SLC45A1, SLC45A4, SLC46A1, SLC48A1, SLC51B, SLC5A2, SLC6A9, SLC7A2, SLC7A5, SLCO1A2, SLCO1B1, SLFNL1, SLIT1, SLITRK5, SMAD6, SMIM10L2A, SMOC1, SMPDL3B, SMPX, SMTNL1, SNCAIP, SNORC, SNX22, SOCS1, SOX12, SOX18, SP110, SPSB2, SPSB4, SPTB, SPTBN4, SSPN, ST14, ST20-MTHFS, ST6GAL2, ST6GALNAC3, STAT2, STOX2, STYXL1, SUCNR1, SULT2B1, SUN3, SUSD2, SYTL1, TAFA5, TAP1, TBC1D10C, TBC1D16, TBX6, TCEA2, TCEA3, TCIM, TCP10L, TEF, TENM1, TENM3, TFAP4, THSD7A, TIGD5, TIMP2, TIMP4, TINCR, TJP2, TJP3, TLCD2, TLCD3A, TLDC2, TLR1, TLR3, TLR5, TM4SF18, TM4SF20, TMEM102, TMEM121, TMEM127, TMEM140, TMEM150B, TMEM169, TMEM170B, TMEM178A, TMEM184A, TMEM190, TMEM205, TMEM221, TMEM225B, TMEM229B, TMEM37, TMEM63C, TMIE, TMT1B, TNFRSF1A, TNFSF4, TNS2, TNS4, TP53I13, TP53INP1, TRANK1, TRAPPC6A, TRHDE, TRIM2, TRIM21, TRIM22, TRIM31, TRIM69, TRIM7, TSKU, TSPAN33, TST, TTLL6, TUBB4A, TVP23C-CDRT4, TXNDC15, TXNIP, TYMP, TYSND1, UBA7, UBE2L6, UBL4A, UBQLNL, UFSP1, UGT1A9, UNC5B, UNC5CL, UQCC3, VANGL1, VAT1, VMAC, VMO1, VPS37D, VSTM2L, VWA1, WARS1, WAS, WFS1, WNT5A, XAF1, XKR8, XXYLT1, XYLT1, YPEL5, ZBTB7C, ZFP14, ZHX2, ZMAT1, ZNF248, ZNF251, ZNF358, ZNF362, ZNF391, ZNF467, ZNF469, ZNF772, ZP3, ZSCAN10, ZSWIM7
Column: ppat.1012673.s013.xlsx-Sheet_A-Unnamed_20

Paper: PMC11554218 (part 1 of 2)
